Source: Rummagene, which extracts columns of genes from supplementary tables. Genes are given as human symbols even where the study used another organism, and not in the table's order.

Genes (9): APOC1, TMEM175, NECTIN2, BCAM, GBA1, APOE, TOMM40, KANSL1, LINC02210-CRHR1
Column: 41531_2025_983_MOESM3_ESM.xlsx-SNPs-gene

Genes (102): HERC1, IQCM, SF3A1, SLCO1B1, ZNF831, EIF4G3, KCNH5, ABCB9, ADAMTS16, CLPTM1, KCNQ5, DLC1, BRD1, ATP2B4, NYAP2, B4GALNT3, HMGB1, APOE, PKD1L1, SMOC2, SGF29, NEDD4L, CDKAL1, ARK2C, NCOR2, ZCWPW1, PXDNL, SSR1, JAZF1, PRKCA, ADGRL2, PNLDC1, OR2W3, NRXN1, KAT2B, ACE, TMEM245, ADAM19, PGCKA1, ARSG, ROBO1, BTBD9, PVR, ANO2, FBXO32, ZNF709, CRIM1, CSRNP3, DNAAF2, PTPRD, SGMS1, FGGY, USP6NL, IL37, GALNT6, SOX5, SYNPO, EVC, USP10, SORL1, TTC28, PDE1C, SYT16, TMEM132D, AMZ1, HAS2, SH2D4B, HTR7, ACSS3, SDK1, MAFK, CCDC92, ZBTB41, PAEP, PRODH, BMP7, MS4A4E, LRRK1, SMAD7, PLXDC2, CYP3A43, RARB, TDRD12, NDST4, NECTIN2, UNC5B, CSMD1, MTA3, PI4KA, ZNF257, FAF2, APOC1, XYLT1, PELI2, ZNRF3, TOMM40, BCL2L13, PRKCB, MLKL, SRGAP3, FAS, CFAP77
Column: 41531_2025_983_MOESM3_ESM.xlsx-pgs4281_maf-gene

Paper: PMC12075756
